Paper: PMC12686805 (part 4 of 6)
Gene lists read by software from the paper's tables and supplementary files (Rummagene). Names were converted to human gene symbols, whatever the organism studied; row order is not kept.

Column: Table6.xlsx-17-gene_symbol
Genes (2249): A4GALT, ABCB8, ABCC1, ABCC9, ABHD16A, ABHD4, ABI2, ABI3BP, ABL1, ABLIM1, ABTB1, ACAP1, ACAP3, ACIN1, ACOT9, ADAM12, ADAM15, ADAM17, ADAM19, ADAMTS1, ADAMTS19, ADAMTS2, ADAMTS6, ADAMTS8, ADAMTSL4, ADARB1, ADCY3, ADCY4, ADCY5, ADCY9, ADD1, ADGRL3, ADRA1D, AEBP1, AEBP2, AFAP1, AFAP1L2, AFG2A, AGBL2, AGBL4, AGK, AGO1, AGPAT1, AGPAT4, AGTPBP1, AHNAK, AHSA1, AIP, AJUBA, AK1, AK8, AKR1B1, AKT3, ALS2CL, AMER1, AMMECR1L, AMOT, AMOTL1, ANAPC16, ANAPC4, ANAPC7, ANGEL2, ANGPTL2, ANK2, ANKDD1A, ANKFY1, ANKMY2, ANKRD10, ANKRD13A, ANKRD13B, ANKRD26, ANKRD35, ANKRD40, ANKRD49, ANKS1A, ANKS6, ANO6, ANP32A, ANTXR1, ANTXR2, ANXA1, ANXA2, ANXA5, AP1M1, AP1S2, AP2A1, AP2A2, AP2B1, AP2M1, AP5Z1, APBB1, APCDD1L, APEX1, APLF, APLP2, APOD, APOL5, APP, APPBP2, AQP1, AQP4, ARAP1, ARHGAP20, ARHGAP22, ARHGAP23, ARHGAP6, ARHGEF10, ARHGEF17, ARHGEF3, ARHGEF37, ARHGEF4, ARHGEF6, ARHGEF9, ARID1B, ARID2, ARIH1, ARL10, ARL16, ARL17A, ARL2BP, ARL4C, ARL6IP5, ARL8B, ARMC10, ARMC9, ARMCX1, ARMCX2, ARMH3, ARMH4, ARNT, ARPC1A, ARPC4, ARPIN, ARPP19, ARRB1, ASB6, ASB8, ASF1A, ASH1L, ASH2L, ASPN, ATAD1, ATAT1, ATF7IP, ATG12, ATOSB, ATP10A, ATP1B3, ATP2B4, ATP8B2, ATXN1L, ATXN7L2, AUTS2, AXIN2, B3GALNT1, B3GNT2, B3GNT8, B3GNT9, B4GALNT3, B4GALT2, B4GALT5, B4GAT1, B9D2, BAALC, BACE2, BAG5, BANF1, BANP, BASP1, BATF2, BBX, BCAS3, BCAS4, BCL10, BCL2L13, BCL7B, BCL9, BFSP1, BICD2, BIVM, BLCAP, BLNK, BMAL1, BMAL2, BMF, BMI1, BMP2K, BMP4, BMP7, BMPR1A, BNC2, BNIP2, BOC, BPTF, BRD2, BRD3OS, BRD9, BRMS1L, BRPF1, BRWD1, BSCL2, BTBD10, BTBD3, BTBD7, BUD13, BZW2, C1QTNF2, C1QTNF5, C1QTNF6, C1QTNF7, C2CD3, C7, CACHD1, CACNA1H, CACNA2D1, CACNB2, CACNB3, CADM3, CALCOCO1, CALHM2, CALM2, CAMK1, CAMK2A, CAMKK2, CAMSAP2, CAND2, CAPN1, CAPN11, CAPN2, CAPNS1, CARD19, CASK, CASP2, CASTOR1, CASZ1, CAV1, CAV2, CAVIN1, CAVIN2, CAVIN3, CBL, CBX1, CC2D2A, CCDC102A, CCDC112, CCDC124, CCDC127, CCDC186, CCDC191, CCDC28B, CCDC59, CCDC6, CCDC71, CCDC8, CCDC82, CCDC88C, CCDC89, CCDC93, CCDC9B, CCL21, CCN1, CCN2, CCN3, CCN4, CCND2, CCP110, CCSER2, CD151, CD248, CD276, CD34, CD58, CD59, CD9, CD99, CDC37, CDC42, CDC42BPA, CDC42EP2, CDC42EP3, CDC42EP5, CDC5L, CDH11, CDH18, CDH7, CDIN1, CDK14, CDK19, CDK20, CDK2AP1, CDK4, CDK6, CDKN1C, CDKN2AIP, CDR2L, CDS2, CDYL, CDYL2, CELF1, CEP120, CEP128, CEP162, CEP170, CEP250, CEP295, CEP41, CEP89, CEP97, CERCAM, CERK, CETN2, CFAP20DC, CFAP300, CGGBP1, CH25H, CHAMP1, CHD3, CHD8, CHD9, CHIC1, CHMP1A, CHMP1B, CHMP2B, CHMP3, CHMP4A, CHMP4B, CHMP5, CHMP6, CHMP7, CHN1, CHRAC1, CHST10, CHST3, CHSY1, CIAPIN1, CIART, CIPC, CKAP5, CLASP1, CLASP2, CLBA1, CLDN1, CLDND1, CLEC14A, CLIC1, CLIC4, CLIP3, CLK2, CLOCK, CLTB, CMTM3, CMTR1, CNEP1R1, CNN3, CNOT2, CNOT4, CNPY4, CNTLN, COG1, COG4, COL12A1, COL15A1, COL16A1, COL21A1, COL4A1, COL4A2, COL4A5, COL4A6, COL5A1, COL5A2, COL6A1, COL6A2, COL6A3, COLEC12, COMMD1, COMMD10, COMMD2, COMP, COPS7B, COPS8, COPZ1, COQ10A, COQ8B, CORO1B, CORO1C, CORO2B, COX4I2, CPAMD8, CPE, CPEB1, CPLANE1, CPNE1, CPNE3, CPXM1, CREB1, CREB5, CRIM1, CRIPT, CRTAP, CRYAB, CRYZL1, CSF1, CSNK1A1, CSPG4, CSRP1, CTCF, CTDSPL2, CTF1, CTNNA1, CTSK, CTTN, CTTNBP2, CTTNBP2NL, CUEDC1, CUEDC2, CUL1, CUX1, CWC25, CWC27, CWF19L2, CX3CL1, CX3CR1, CYBC1, CYBRD1, CYGB, CYRIA, CYTH1, CYTH2, CYYR1, DAB2, DAB2IP, DACT1, DACT3, DAPK1, DARS1, DAXX, DAZAP2, DBN1, DBNDD2, DBNL, DCAF16, DCAF5, DCHS1, DCP1A, DCPS, DCTN1, DCTN2, DCTN3, DCUN1D2, DDA1, DDAH2, DDHD2, DDR1, DDR2, DDX17, DDX23, DDX24, DDX39A, DDX39B, DDX42, DDX5, DEDD, DEGS1, DEK, DENND2B, DENND5A, DENND6A, DESI2, DFFA, DGKA, DHRS11, DHRS7, DHX16, DHX30, DHX36, DHX8, DICER1, DIPK2B, DIS3L2, DKK3, DLG1, DLG5, DLGAP4, DMPK, DMTF1, DNAAF3, DNAJA4, DNAJB1, DNAJB6, DNAJC14, DNAJC18, DNAJC27, DNAJC8, DNAL4, DNM1, DNM2, DNMT1, DNMT3L, DNTTIP1, DOCK1, DOCK9, DOP1A, DPF2, DPT, DPY19L3, DPYSL2, DRAP1, DRC3, DRC4, DROSHA, DSE, DST, DSTN, DSTYK, DTD1, DTX4, DUSP14, DUSP18, DYM, DYNC1H1, DYNC1I2, DYNC1LI2, DYNC2H1, DYNC2LI1, DYNLL2, DYNLRB1, DYNLT1, DYRK1B, DYRK2, E2F4, EBF4, ECSCR, EDNRA, EED, EEIG2, EFCAB11, EFEMP1, EFEMP2, EFNA5, EFNB1, EFNB2, EFS, EGFLAM, EHBP1L1, EHD2, EHMT1, EID1, EIF2AK4, EIF4E3, EIF4ENIF1, EIF4G3, ELF1, ELL, ELMO2, ELOC, EMCN, EMID1, EMILIN2, EMP1, EMP3, EMSY, ENAH, ENDOD1, ENDOV, ENO2, ENOX1, EOGT, EOLA1, EPB41L1, EPB41L2, EPB41L3, EPC1, EPC2, EPDR1, EPHA4, EPHA7, EPHB1, EPHB3, EPS15L1, ERH, ESF1, ESYT2, ETV3, ETV6, EWSR1, EXO5, EXOC2, EXOC4, EXOC6B, EXOSC1, EXOSC10, EXOSC7, EXTL2, EYA1, EZH1, F2R, F2RL2, FAAP24, FADS3, FAM111A, FAM114A2, FAM117A, FAM124B, FAM131A, FAM131B, FAM135A, FAM13B, FAM168A, FAM168B, FAM204A, FAM219B, FAM227A, FAM234A, FAM241B, FAM32A, FAM3C, FAM53C, FAM76A, FAM89B, FAN1, FANCE, FANCG, FARP1, FARP2, FAT1, FAT4, FAXC, FAXDC2, FBLIM1, FBLN7, FBN1, FBN2, FBXL12, FBXL18, FBXL2, FBXL3, FBXL7, FBXO25, FBXO30, FBXO38, FBXW11, FCF1, FCHSD1, FCHSD2, FEM1B, FER, FERMT2, FEZ1, FEZ2, FGF2, FGF7, FGFR1, FHIP2B, FHL1, FILIP1L, FIP1L1, FKBP15, FKBP7, FKBP9, FLCN, FLII, FLNA, FLOT2, FLT3, FLT3LG, FLYWCH2, FMOD, FMR1, FNBP1, FNTB, FOXJ2, FOXJ3, FOXK1, FOXL1, FOXP1, FRAS1, FRMD3, FRMD6, FRS2, FRYL, FSTL1, FSTL3, FTSJ1, FUT2, FYRD1, FZD7, G6PC3, GAB1, GABARAPL2, GABBR1, GABPB1, GABPB2, GABRE, GAL3ST4, GALNT15, GARRE1, GAS6, GAS7, GATA2, GBGT1, GDE1, GDF11, GDI1, GDPD3, GEM, GFRA1, GFRA2, GGA3, GGPS1, GGT7, GGTA1, GIPC1, GIT2, GJA1, GJA5, GJC1, GLB1, GLCE, GLG1, GLI1, GLI2, GLI3, GLIPR2, GLIS2, GLRB, GLS, GLT8D2, GMEB1, GMIP, GMPR2, GNA12, GNA13, GNAI2, GNAQ, GNB3, GNG11, GNG12, GNL1, GNPAT, GNPDA2, GOLGA2, GON7, GOPC, GORASP1, GPALPP1, GPATCH2L, GPATCH8, GPD2, GPM6B, GPN2, GPR137B, GPR146, GPR153, GPR173, GPR27, GPRASP2, GPRASP3, GPS1, GPS2, GPX8, GRB2, GRHL2, GRIK5, GRIPAP1, GSDME, GSN, GSPT1, GTF3C2, GTPBP1, GTPBP2, GUCY1A1, GUCY1B1, GULP1, GXYLT2, H2AZ2, H2BC21, H3-3A, HACE1, HARS1, HAS3, HBP1, HCFC2, HDAC1, HDAC10, HDAC6, HDGFL3, HDX, HEATR6, HECA, HECTD2, HECTD4, HERC2, HEXIM1, HGF, HIF1AN, HIRIP3, HIVEP2, HMCES, HMCN1, HMG20A, HMG20B, HMGN2, HMGXB4, HNRNPC, HNRNPLL, HNRNPR, HNRNPUL1, HOXA5, HOXA6, HOXB6, HOXB7, HPS1, HPSE2, HRCT1, HSD11B1L, HSF2BP, HSPB1, HSPB2, HSPB8, HSPG2, HTATSF1, HTRA1, HYCC1, ICA1L, ID1, ID3, ID4, IDH3A, IDS, IER5L, IFIT3, IFNAR1, IFNGR2, IFT140, IFT38, IFT43, IFT81, IFT88, IFTAP, IGF1R, IGFBP5, IGFBP6, IGFBP7, IGLON5, IGSF3, IKBIP, IKBKB, IKBKG, IKZF2, IL11RA, IL13RA1, IL17RE, ILKAP, IMPA1, INAVA, INKA1, INKA2, INO80E, INPP4A, INPP5A, INPP5K, INSYN1, IP6K2, IPO9, IQCC, IQGAP1, IQUB, IRAK1BP1, IRF2BP2, IRF9, IST1, ISY1, ITFG2, ITGA3, ITGA6, ITGA7, ITGAV, ITGB1, ITGB1BP1, ITPKB, ITPKC, ITPR1, ITPRIP, ITPRIPL2, ITSN1, IWS1, JADE3, JAG1, JAM3, JAZF1, JDP2, JKAMP, JMY, JOSD1, JPH1, JUP, KANK2, KANK4, KANSL1, KANSL1L, KANSL3, KAT5, KAT6B, KAT8, KATNAL1, KATNB1, KBTBD3, KBTBD4, KCNA6, KCND2, KCNIP3, KCNQ4, KCTD1, KCTD10, KCTD12, KCTD15, KCTD16, KCTD9, KDM1A, KDM2A, KDM3A, KDM3B, KDM5A, KDM5B, KHDC4, KIAA0040, KIAA0232, KIAA0930, KIAA1143, KIAA1328, KIAA1614, KIF13A, KIF1B, KIF26B, KIF3A, KIF7, KIFAP3, KIN, KIRREL1, KLF10, KLF3, KLF5, KLF6, KLF7, KLHL11, KLHL17, KLHL18, KLHL20, KLHL22, KLHL29, KLHL36, KLHL42, KLHL5, KLHL7, KLHL9, KMT2A, KMT2C, KMT5A, KPNA4, KRABD3, KRT23, KSR1, KTN1, KXD1, LAMA4, LAMB1, LAMB2, LAMC1, LANCL2, LAPTM4A, LARP6, LARP7, LAS1L, LATS2, LAYN, LDAF1, LDB1, LEF1, LENG1, LEO1, LEPROT, LGALS1, LGALS3, LHFPL2, LHFPL6, LHX6, LIMD1, LIMD2, LIMS1, LIN9, LIX1L, LLGL1, LMCD1, LMNA, LMO4, LOX, LOXL1, LOXL2, LOXL3, LPAR1, LRATD1, LRCH3, LRFN4, LRFN5, LRP6, LRRC17, LRRC4, LRRC41, LRRC49, LRRC4B, LRRC57, LRRC75A, LRRC8C, LRRC8E, LRRFIP2, LRRK1, LRRN4CL, LRSAM1, LSM14A, LSM6, LTBP1, LUC7L3, LURAP1, LUZP1, LYSMD1, LZIC, LZTFL1, LZTR1, LZTS2, MACROH2A1, MAD1L1, MAF1, MAGED2, MAMDC2, MANBAL, MANSC1, MAOA, MAP1A, MAP1B, MAP1LC3B, MAP2K1, MAP2K6, MAP3K12, MAP3K2, MAP3K20, MAP4, MAP4K3, MAP4K5, MAP7D3, MAPK1, MAPK3, MAPKBP1, MAPRE2, MAPRE3, MARF1, MARK1, MARK2, MARK3, MAST4, MATN2, MAU2, MAX, MBD5, MBNL2, MBOAT1, MBOAT2, MBTPS1, MCAM, MCC, MCPH1, MCRS1, MCU, MCUB, MDGA1, MEAF6, MED1, MED10, MED13L, MED15, MED24, MED30, MED8, MEDAG, MEF2A, MEF2C, MEIS1, MEOX2, METRNL, METTL24, METTL2A, METTL3, METTL6, METTL9, MEX3C, MFAP1, MFAP2, MFAP4, MFAP5, MFGE8, MGA, MGLL, MICAL1, MICAL3, MIDEAS, MINDY1, MINDY2, MKKS, MKNK1, MKRN1, MKRN2, MLF1, MLH1, MLLT11, MLLT3, MLXIP, MMD, MMP14, MMP2, MMP28, MNDA, MOB1A, MOB2, MORC2, MORN4, MPDZ, MPHOSPH9, MPIG6B, MPP3, MPPED2, MPRIP, MPV17, MPZL1, MRFAP1, MRM2, MRPL49, MRPL52, MRTFB, MSANTD4, MSN, MSRB3, MTCL2, MTMR14, MTMR2, MTMR3, MTMR9, MTSS2, MUS81, MXRA5, MXRA7, MXRA8, MYADM, MYBPC2, MYCT1, MYD88, MYH10, MYL6, MYL6B, MYNN, MYO1C, MYO5A, MYO9B, MYOC, MYOCD, MYOF, MYSM1, MZF1, N4BP3, NAALAD2, NAB1, NAE1, NAGA, NAP1L4, NAPA, NAPB, NASP, NAT14, NAV1, NBDY, NBEA, NBL1, NCALD, NCAM1, NCAPD2, NCBP3, NCK1, NCOA3, NCOA5, NCOA6, NCOR1, NCS1, NDEL1, NDN, NDOR1, NDRG3, NDRG4, NEDD8, NEK10, NEK7, NENF, NEO1, NES, NEXN, NF1, NF2, NFATC2, NFATC4, NFKB1, NFRKB, NFYA, NFYC, NGRN, NHSL2, NIBAN2, NID1, NID2, NIN, NINJ2, NIPA1, NISCH, NKAPD1, NKD1, NKIRAS2, NLGN1, NLGN4X, NNAT, NOD2, NOL8, NOP9, NOSIP, NOTCH3, NPEPL1, NPEPPS, NPHP1, NPR2, NPTN, NPTX1, NPY5R, NR1D2, NR1H2, NR2F1, NREP, NRG1, NRM, NRP1, NRP2, NSD1, NSG1, NSRP1, NSUN3, NT5C3B, NTAN1, NTMT1, NTN3, NTNG1, NTNG2, NUDCD3, NUDT3, NUMBL, NUP107, NUP160, NUP205, NUP62, NUP85, NUP93, NUSAP1, NUTF2, NXF1, NXN, NYNRIN, OAZ2, OBI1, ODF2, OGN, OLFML1, OLFML2B, OLFML3, OMD, OPHN1, OPTN, OSBPL5, OSBPL7, OSBPL8, OSCP1, OSMR, OSR1, OTUB1, OTUD3, OTUD5, P2RX3, P2RX7, P3H3, P3H4, PABIR1, PACS1, PACS2, PACSIN1, PACSIN2, PAF1, PAFAH1B1, PAFAH1B2, PAFAH1B3, PAIP1, PAK1, PAK3, PALD1, PALLD, PALM, PANX1, PAPPA, PAPSS1, PAQR6, PARD3B, PARN, PBX1, PBX4, PBXIP1, PCBP4, PCDH18, PCDH7, PCID2, PCM1, PCNX4, PCOLCE, PCSK5, PCYOX1L, PDCD6IP, PDCD7, PDCL, PDCL3, PDE3A, PDE4B, PDE5A, PDE6D, PDE9A, PDGFD, PDGFRA, PDLIM3, PDP1, PDRG1, PDS5B, PEA15, PEAK1, PEF1, PELI1, PELI3, PER3, PEX10, PEX11B, PFDN4, PFN2, PHC1, PHETA2, PHF12, PHF13, PHF14, PHF23, PHIP, PHKA1, PHKG1, PHLDA3, PHLDB1, PI4KA, PI4KB, PIAS1, PIGS, PIH1D1, PIK3CA, PIK3IP1, PIK3R5, PIP4K2A, PIP4K2B, PITPNA, PITPNM1, PJA1, PKIG, PKNOX2, PKP4, PLA2G6, PLAC9, PLCD1, PLCD3, PLCD4, PLCG1, PLCL1, PLD2, PLEKHA3, PLEKHA4, PLEKHB2, PLEKHG2, PLEKHG4, PLEKHM1, PLEKHO2, PLLP, PLPP3, PLPP7, PLS3, PLSCR3, PLSCR4, PLTP, PLXDC2, PMP22, PNISR, PNMA1, PNMA8A, PNN, PODN, POFUT4, POGK, POGLUT2, POGLUT3, POGZ, POLDIP3, POLE3, POLR1D, POLR3G, POPDC1, PPFIBP1, PPIC, PPIL1, PPIL2, PPL, PPM1A, PPM1E, PPM1G, PPP1CC, PPP1R11, PPP1R12B, PPP1R12C, PPP1R13L, PPP1R15A, PPP1R18, PPP1R26, PPP1R8, PPP2CB, PPP2R1A, PPP2R5D, PPP3CC, PPP4R1, PPP6R3, PPT1, PRAF2, PRCC, PRCD, PRDM5, PRDX2, PRELID2, PREX2, PRICKLE1, PRICKLE2, PRICKLE3, PRKAR1A, PRKCD, PRKCI, PRKD1, PRKD3, PRKG1, PRKRA, PRKRIP1, PRMT1, PRMT2, PROCA1, PROM1, PRPF3, PRPF31, PRPF38A, PRPF40B, PRR14, PRRG1, PRRG3, PRRT2, PRSS35, PRUNE1, PRUNE2, PSD2, PSEN1, PSIP1, PSMA1, PSMA5, PSMD10, PSME3IP1, PSPC1, PTAR1, PTCH1, PTCH2, PTMA, PTP4A2, PTPN13, PTPN14, PTPN21, PTPN9, PTPRA, PUM1, PUM2, PWWP2B, PXDNL, PXN, PYGB, PYGO1, QPCT, QRICH1, R3HCC1L, R3HDM1, RAB11B, RAB11FIP2, RAB13, RAB2B, RAB31, RAB34, RAB4B, RAB5B, RAB7B, RAB8B, RABEP1, RABGEF1, RABIF, RABL2B, RAC1, RAE1, RAI1, RALA, RALBP1, RALGAPB, RANBP3, RANBP9, RAP2A, RARB, RARG, RASA3, RASAL2, RASGRP2, RASL11B, RASSF2, RASSF8, RAVER2, RB1CC1, RBBP5, RBFOX2, RBM12, RBM15B, RBM17, RBM18, RBM22, RBM3, RBM48, RBM4B, RBM5, RBM6, RBM8A, RBMS1, RBMX, RBPJ, RBPMS, RC3H2, RCN1, RCN3, RCOR3, RDX, RECK, RERE, RET, REV1, RFTN2, RFX2, RFX5, RGL1, RGMB, RGS11, RGS12, RGS22, RGS6, RHBDD1, RHBDF1, RHOC, RHOJ, RHOQ, RIC1, RILPL1, RIMS3, RIN2, RIOK1, RIT1, RLF, RMND5B, RNF11, RNF111, RNF114, RNF144A, RNF146, RNF168, RNF169, RNF182, RNF2, RNF216, RNF220, RNF24, RNF25, RNF34, RNF40, RNF41, RNFT2, RNMT, RNPS1, RO60, ROBO3, ROCK2, ROR1, ROR2, RPAIN, RPAP1, RPGR, RPIA, RPP40, RPS6KA2, RRAD, RRAS, RRM2B, RRP15, RSBN1, RSF1, RSRC2, RSU1, RTF1, RTL5, RUFY1, RUFY2, RUNDC1, RUNX1T1, RUSC2, RUVBL1, RUVBL2, RXRB, RXRG, RYBP, S100A10, S100A11, S100A13, S100A16, S100A6, S1PR2, SACS, SAMD4A, SAMD4B, SAMD5, SAP30BP, SAP30L, SART3, SASH1, SAXO2, SBF2, SBSPON, SCAI, SCAMP2, SCAMP3, SCAND3, SCUBE2, SCUBE3, SDC4, SDCCAG8, SDE2, SDF2, SDK1, SELENON, SELENOV, SELENOW, SELP, SEMA3A, SEMA3B, SEMA3C, SEMA3G, SEMA4C, SEMA4F, SEMA6D, SENP1, SENP7, SEPHS1, SEPTIN10, SEPTIN11, SEPTIN2, SEPTIN6, SEPTIN7, SEPTIN8, SERINC2, SERINC3, SERINC4, SERP2, SERPINB1, SERPINB13, SERPINB8, SERPINE2, SERPINH1, SERTAD3, SERTAD4, SESN3, SET, SETBP1, SETD5, SETDB1, SETDB2, SF3B2, SF3B3, SF3B4, SF3B5, SFXN3, SGCA, SGCB, SGCE, SGCG, SGTB, SH2B1, SH2D7, SH3D19, SH3GL1, SH3GL2, SH3PXD2A, SH3PXD2B, SH3RF1, SH3RF2, SHC1, SIRAL1, SIRAL2, SIRT7, SKA1, SKIC2, SKIDA1, SKP2, SLA, SLC12A2, SLC12A4, SLC16A2, SLC18B1, SLC1A3, SLC22A17, SLC23A2, SLC24A3, SLC25A12, SLC25A19, SLC25A24, SLC25A29, SLC27A1, SLC29A4, SLC35F1, SLC35F2, SLC36A4, SLC37A1, SLC37A3, SLC39A13, SLC39A6, SLC41A1, SLC41A3, SLC44A2, SLC45A1, SLC66A3, SLC6A17, SLCO3A1, SLF2, SLIT3, SLTM, SMAD1, SMAD4, SMAD5, SMAD9, SMARCAD1, SMARCB1, SMARCD1, SMARCD3, SMARCE1, SMC6, SMG7, SMIM11, SMIM29, SMYD2, SNAPC3, SNAPIN, SNCAIP, SNIP1, SNRNP40, SNRNP48, SNRPD3, SNRPN, SNTB2, SNU13, SNW1, SNX1, SNX21, SNX33, SOCS5, SORBS3, SOSTDC1, SP1, SP110, SP3, SPAG7, SPARC, SPARCL1, SPATA6, SPATA7, SPATS2, SPESP1, SPG21, SPIN1, SPINDOC, SPINT3, SPMIP11, SPON1, SPPL3, SPRY1, SPRYD3, SPSB1, SPTAN1, SPTBN5, SPTLC1, SPTSSA, SQOR, SRC, SREK1IP1, SRF, SRI, SRPK2, SRPK3, SRPX, SRR, SRSF10, SRSF3, SRSF7, SS18, SSBP1, SSBP2, SSBP4, SSC5D, SSH1, SSH3, ST3GAL6, ST6GALNAC2, ST6GALNAC4, ST8SIA4, STARD9, STAT5A, STAT5B, STAT6, STIP1, STK24, STK38, STON1, STRADA, STRIP1, STRN4, STX10, STX2, STX4, STXBP4, STYXL2, SUFU, SUGP1, SULT1C4, SUMF2, SUMO1, SUMO2, SUN2, SUPT16H, SUPT4H1, SVBP, SVEP1, SWAP70, SYDE1, SYNE1, SYNGAP1, SYNM, SYT11, SYT17, SZRD1, TACC1, TACC2, TADA3, TAF1, TAF11, TAF12, TAF2, TAF6, TAF7, TAF9B, TAGAP, TANC2, TANGO2, TAOK1, TATDN1, TATDN2, TBC1D2, TBC1D25, TBC1D2B, TBC1D5, TBCB, TBCC, TBCE, TBP, TBPL1, TBX2, TBX3, TCAF1, TCEA1, TCEA2, TCEAL1, TCEANC2, TCF21, TCF4, TCHP, TCP11L2, TCTN1, TDP1, TEAD1, TEAD3, TEAD4, TECTA, TEF, TEK, TES, TET1, TET2, TFDP2, TFEB, TFPI, TFPT, TGFB1I1, TGFB2, TGFB3, TGFBI, TGFBR1, TGFBR2, TGFBR3, TGIF1, TGS1, THAP3, THBS3, THOC3, THOC5, THOC6, THRA, THSD4, THSD7A, TIAM2, TIMM22, TIMP2, TIMP4, TINAGL1, TJAP1, TJP1, TK2, TLCD3A, TLL1, TLN1, TLN2, TLR9, TMC4, TMCC2, TMED1, TMEFF1, TMEM109, TMEM117, TMEM119, TMEM123, TMEM127, TMEM132C, TMEM14A, TMEM154, TMEM165, TMEM184B, TMEM216, TMEM218, TMEM225B, TMEM231, TMEM237, TMEM240, TMEM243, TMEM248, TMEM252, TMEM268, TMEM43, TMEM45A, TMEM54, TMEM87A, TMEM8B, TMEM98, TMEM9B, TMOD1, TMSB10, TMTC2, TMX3, TNFAIP1, TNFAIP8, TNFRSF12A, TNFRSF25, TNFSF12, TNIK, TNK2, TNKS, TNRC6C, TNS1, TOM1L2, TOPORS, TOR3A, TOX4, TP53BP1, TP53BP2, TPM4, TPPP, TRA2B, TRABD2B, TRADD, TRAF2, TRAF5, TRAF7, TRAFD1, TRAK1, TRAK2, TRAM2, TRAPPC3, TRIM3, TRIM56, TRIO, TRIOBP, TRIP10, TRIP12, TRIP6, TRIT1, TRMT112, TRPC6, TRPM4, TRPS1, TRPV2, TSHZ2, TSHZ3, TSPAN2, TSPAN31, TSPAN4, TSPAN5, TSPAN9, TSPOAP1, TSR2, TTBK2, TTC39A, TTC4, TTF1, TTI2, TUB, TUBB, TUBE1, TUBGCP3, TULP1, TUT7, TWIST2, TWSG1, TXNDC9, TXNIP, U2SURP, UBALD1, UBAP1, UBE2D1, UBE2E1, UBE2E2, UBE2H, UBE3A, UBFD1, UBIAD1, UBQLN2, UBTD2, UBXN1, UBXN2B, UIMC1, ULK2, UMPS, UNC119B, UNC45A, UNC5C, UPF3A, UPRT, USP12, USP13, USP19, USP39, USP46, USP53, USP8, UTP25, UTRN, UVRAG, UVSSA, VAMP3, VAMP4, VANGL1, VAPA, VASP, VCAN, VCF1, VCL, VEZF1, VGLL3, VHL, VIM, VPS26B, VPS36, VPS37B, VPS39, VPS41, VPS45, VPS52, VPS72, VPS9D1, VSIG10, VSIR, VSTM4, VTA1, VTI1A, WARS1, WASF1, WASF2, WBP11, WBP4, WDR13, WDR20, WDR33, WDR35, WDR44, WDR47, WDR48, WDR70, WDR82, WIPF1, WIPI1, WLS, WNT2B, WNT5A, WNT9A, WSCD2, WWC3, WWP2, WWTR1, XAB2, XG, XRCC1, XRCC4, XRCC6, YAP1, YEATS2, YWHAB, YWHAZ, ZBED8, ZBTB1, ZBTB12, ZBTB2, ZBTB35, ZBTB38, ZBTB4, ZBTB47, ZBTB8A, ZC2HC1A, ZC3H10, ZC3H11A, ZC3H12C, ZC3H13, ZC3H4, ZC3HC1, ZCCHC17, ZCCHC24, ZDHHC1, ZDHHC20, ZDHHC6, ZDHHC7, ZDHHC9, ZEB1, ZEB2, ZFAND5, ZFAND6, ZFP28, ZFP3, ZFP69B, ZFP82, ZFP90, ZFPM2, ZFX, ZFYVE26, ZKSCAN2, ZMYM3, ZMYND11, ZMYND8, ZNF112, ZNF12, ZNF133, ZNF135, ZNF16, ZNF185, ZNF207, ZNF214, ZNF217, ZNF229, ZNF236, ZNF24, ZNF280D, ZNF282, ZNF285, ZNF292, ZNF296, ZNF300, ZNF311, ZNF32, ZNF322, ZNF326, ZNF331, ZNF333, ZNF35, ZNF350, ZNF385D, ZNF410, ZNF428, ZNF436, ZNF445, ZNF454, ZNF462, ZNF473, ZNF502, ZNF516, ZNF521, ZNF529, ZNF532, ZNF570, ZNF599, ZNF615, ZNF621, ZNF623, ZNF662, ZNF699, ZNF7, ZNF70, ZNF746, ZNF8, ZNF821, ZNF827, ZNF829, ZNF835, ZNF853, ZNF879, ZNFX1, ZNG1A, ZNHIT1, ZRANB1, ZRSR2, ZSCAN18, ZSCAN22, ZSCAN31, ZSWIM3, ZZZ3

Column: Table6.xlsx-18-gene_symbol
Genes (10): ADAMTS16, ALDH1L2, ATP2B3, PLA2G4E, PROM2, PTGER4, PYCR1, SELENOM, STK39, VIL1

Column: Table6.xlsx-19-gene_symbol
Genes (40): ADAP1, AOC3, BPI, C5AR1, CD86, CES1, CYTH4, DIPK1A, DNASE2, DOCK2, ETHE1, FGD3, FGFR3, FOXA1, HCLS1, HMOX1, IFI30, IL4R, INF2, LAPTM5, LCP2, MMP25, MPEG1, NCKAP1L, NT5E, PARVG, PYCARD, RCSD1, SCIMP, SDC1, SP100, SRGN, TMEM229A, TMT1A, TXN, TYROBP, UCP2, UPP1, VSIG4, ZNF385A

Column: Table6.xlsx-21-gene_symbol
Genes (6): ABCA7, ARFGEF3, CEACAM16, FXYD3, GAL3ST2, SLC1A5

Column: Table6.xlsx-22-gene_symbol
Genes (36): ALOX15, APLNR, BGN, BST2, CAMK2N1, CD302, CD99L2, CSK, CYB5R3, DECR2, EFNA1, ERBB2, GOLIM4, H6PD, IL1R1, IL36R, LEPR, LRP1, MOV10, NELL2, PDLIM2, PGLYRP1, PHKA2, PLEKHM2, PNMT, SDC2, SHFL, SLC40A1, SLC45A3, TM4SF1, TMEM150A, TPRA1, TSKU, VASN, WBP1L, ZBED1

Column: Table6.xlsx-24-gene_symbol
Genes (8): ADGRV1, ARHGDIG, ARHGEF38, BCAT2, FAM169A, MATN4, PPP1R1B, STMND1

Column: Table5.xlsx-1-gene_symbol
Genes (975): AAMP, ABCA7, ABCB9, ABCG1, ABLIM1, ABLIM2, ABR, ABRACL, ACADVL, ACAP1, ACE2, ACER2, ACKR3, ACOT7, ACOT9, ACP3, ACP6, ACTB, ACTN1, ACTR1A, ACTR3, ADA, ADAM11, ADAM12, ADAMTS18, ADD1, ADGRF4, ADGRL4, ADIRF, ADORA2A, ADPGK, AGAP3, AHSA1, AIFM2, AIP, AJUBA, AKR1B1, AKT1S1, ALAS1, ALDH16A1, AMOTL1, ANK2, ANKDD1A, ANKK1, ANKRD13D, ANKRD35, ANKRD50, ANKRD9, ANO4, ANXA1, ANXA6, ANXA7, ANXA8L1, ANXA9, AP2M1, AP2S1, AP3B2, AQP3, ARF3, ARF6, ARHGAP23, ARHGAP25, ARHGDIB, ARHGEF10, ARHGEF37, ARHGEF4, ARHGEF7, ARL4D, ARL6IP5, ARPC1B, ARPC2, ARPC3, ARRDC1, ARTN, ASCL2, ASTN2, ATG4D, ATOX1, ATP2A1, ATP2B4, ATP6V0C, ATP6V0D1, ATP6V1H, ATXN1, B3GLCT, BAG1, BAG3, BANK1, BCAR3, BCAS4, BCAT1, BCKDHA, BCL2L1, BDKRB1, BDKRB2, BIRC3, BLOC1S2, BLVRB, BMAL2, BNIP2, BRK1, BRMS1, BTG3, C2, C5AR1, CA12, CAB39L, CABLES2, CACNA2D1, CACTIN, CALHM1, CALHM2, CALM1, CAMK1D, CAMKK2, CAMSAP2, CAPG, CAPN13, CAPN2, CARD11, CARHSP1, CARMIL1, CAST, CASTOR1, CAVIN3, CBLN2, CBX1, CCDC163, CCDC25, CCDC80, CCDC85B, CCL7, CCN4, CCNYL1, CD276, CD58, CD68, CD81, CD83, CD86, CD96, CDA, CDC42, CDC42BPB, CDC42SE1, CDC45, CDH26, CDH3, CDH4, CDK2, CDK2AP2, CDK5R1, CDKN1A, CEBPD, CECR2, CEND1, CEP170, CFL1, CFL2, CHCHD1, CHCHD10, CHMP4C, CHORDC1, CHRNA7, CHSY1, CIB1, CILP2, CLCA2, CLEC1A, CLEC7A, CLNS1A, CLOCK, CLXN, CMIP, CNDP1, CNIH3, CNKSR1, CNRIP1, COL15A1, COL17A1, COL5A2, COL7A1, COMMD3, COMMD8, COMP, COPS9, CORO1C, CORO2B, CRABP2, CRACR2A, CRTAC1, CRYBA2, CRYBG1, CRYBG2, CRYL1, CSF1, CSGALNACT1, CST6, CTNNB1, CTSD, CUX2, CXCL14, CXCL16, CXCL8, CYB5A, CYB5R2, CYB5R4, CYGB, CYP26B1, CYSRT1, DAB2, DAPP1, DBNL, DCAKD, DDX60, DEF6, DENND2B, DENND2C, DENND2D, DENND5B, DESI1, DEXI, DGKA, DGKH, DHRS2, DIP2B, DLG5, DLX3, DLX4, DNAJB13, DNAJC1, DNASE1L1, DOCK3, DOCK4, DOK7, DRAP1, DSCC1, DSP, DST, DTX1, DUSP1, DUSP2, DUSP4, DUSP5, DUSP7, DYNC1LI1, DYNLL1, DYNLT3, DYRK3, E2F7, EAF1, EBF4, EDARADD, EDEM2, EDF1, EDIL3, EDNRA, EFNB1, EGFLAM, EGFR, EHBP1L1, EHD1, EHD4, EIF1AD, EIF4A1, EIF4G2, EIF6, ELF5, ELFN1, ELMO2, EML3, EMP2, ENDOD1, EPHA4, EPHX3, EPN2, EREG, ESD, ESRP1, ESYT3, ETHE1, ETS1, EVI2B, EVI5L, EVX1, EXO5, EXOC3L2, EXT1, F2R, F3, FA2H, FABP4, FAM151A, FAM204A, FAM217B, FAM222B, FAM25A, FAM32A, FAM3A, FAM3D, FAM78A, FAR1, FARP2, FBN1, FBXL19, FBXO33, FBXW10B, FEN1, FERMT1, FEZ2, FGD1, FGD3, FGF1, FHIP2B, FKBP4, FLII, FMNL3, FN1, FOSL1, FOXF1, FOXF2, FREM1, FRMD6, FRS2, FSCN1, FXR2, FXYD3, FXYD5, G6PD, GALNT16, GALNT5, GAS7, GATA3, GDPD2, GDPD5, GFER, GGT6, GIPC1, GJB5, GJC1, GLDN, GLIPR2, GLRX, GLRX2, GLS, GM2A, GMIP, GMNN, GNA15, GNG11, GOLGA7B, GPA33, GPBAR1, GPNMB, GPR20, GPR63, GPR68, GPRC5C, GPRIN1, GREM1, GRHL3, GRTP1, GSAP, GSPT1, GTF2F1, GUCD1, GUCY1A1, GUCY1B1, HAPLN4, HAS2, HAUS8, HBEGF, HCAR2, HDAC8, HDDC2, HEBP2, HEG1, HES2, HEXIM1, HGF, HIGD1A, HINT1, HIVEP3, HMGA1, HMOX1, HNMT, HOMER3, HOXA10, HOXA11, HOXA13, HOXA9, HOXB13, HOXD13, HOXD8, HPGD, HR, HRH2, HSPA12B, HSPA8, HSPH1, HTR3C, HTRA1, HTRA3, HYPK, ID1, ID3, IER5, IFIH1, IFITM10, IGDCC4, IGFBP3, IGFBP6, IGSF3, IGSF9B, IL18BP, IL18R1, IL1A, IL1R2, IL1RN, IL20RA, IL33R, INA, INHBA, INKA1, INPP4A, INPP4B, IPO13, IRF2BPL, IRF5, ISL1, ISM2, ITGA3, ITGA6, ITGB4, ITGB7, ITM2B, ITPK1, ITPRIPL2, JARID2, JMJD6, JMJD7, JPH1, JUNB, KAT2A, KCNC4, KCNK1, KCNK13, KCNK3, KCTD16, KCTD17, KCTD2, KCTD5, KHDRBS3, KIAA0930, KIAA1614, KIZ, KLC1, KLC2, KLF13, KLHDC7A, KLHL29, KLHL5, KREMEN1, KRT19, KRT27, KRT4, KRT75, KRT78, L3MBTL3, LAMA3, LAMC2, LAPTM5, LAT2, LDLRAP1, LEMD2, LHX6, LIF, LIMA1, LLGL1, LONRF1, LORICRIN, LPAR1, LPAR5, LPGAT1, LPIN3, LRP12, LRRC26, LRRC8A, LRRC8E, LRWD1, LTB, LTB4R, LUZP1, LY6D, LYPD1, LYVE1, LZTS1, MADD, MAEA, MAP3K15, MAP3K9, MAP4K4, MAP7D1, MAP7D3, MAPK6, MAPKAPK3, MAPKBP1, MARK3, MARK4, MBD2, MBOAT2, MBP, MCC, MCF2L2, MCUB, MDGA1, MECR, MED15, MEMO1, MEOX1, METRNL, MEX3D, MGARP, MGLL, MICALL1, MID2, MINDY3, MINDY4, MKLN1, MKNK1, MMP11, MMP13, MMP14, MMP2, MMP28, MMP9, MOB3C, MROH6, MRPL14, MRPL43, MRTFA, MSANTD3, MTMR6, MVP, MYH15, MYL7, MYO3A, MYO5A, MYOF, NAA10, NABP1, NAPA, NAV3, NBEAL2, NCCRP1, NDOR1, NDUFA8, NECAP2, NECTIN1, NECTIN4, NEDD4, NEDD8, NFE2L3, NFKB1, NFKB2, NFKBIA, NFKBIE, NGFR, NHERF1, NID2, NIPAL4, NLGN2, NMT1, NNAT, NOG, NOL10, NOTCH1, NPTN, NR1I3, NRARP, NT5C2, NT5DC4, NTF4, NUAK2, NXN, NXPH3, NYNRIN, ODAPH, ODC1, ORMDL3, OSR1, OTUB1, OVOL1, P2RX2, P2RX4, P2RX7, P2RY11, PADI3, PAK3, PAK5, PAK6, PALM2AKAP2, PAM16, PANX2, PARD6G, PC, PCGF3, PCSK6, PDAP1, PDGFRA, PDZD2, PEAK1, PELO, PEX11B, PFN1, PGAP2, PGF, PGM2, PHLDA2, PHLDA3, PHLDB1, PHLDB2, PHLDB3, PHLPP1, PHTF1, PI4K2A, PI4KB, PIAS3, PIDD1, PIK3C2G, PITPNC1, PITPNM1, PITX2, PKP1, PKP3, PLA2G4A, PLA2G4E, PLAU, PLAUR, PLB1, PLBD1, PLCG1, PLEKHF1, PLEKHG5, PLEKHO2, PLIN1, PLIN2, PLPP1, PLXNA2, PMEPA1, PNKP, PNPLA1, PNPLA8, POLR2K, PPARD, PPARG, PPFIBP1, PPFIBP2, PPP1R13L, PPP1R18, PPP1R9B, PPP2R2B, PPP3CA, PPP4R1, PRDX5, PRDX6, PRICKLE3, PROCR, PRR9, PRRG3, PRSS27, PSCA, PSMA2, PSMC1, PSMC4, PSMD11, PSMD12, PSMD2, PSMD3, PSMD4, PSMD7, PSMD8, PSMD9, PSME2, PSTPIP1, PTGFRN, PTGR1, PTGS1, PTGS2, PTK2, PTK2B, PTPN1, PTPN12, PTPN3, PTPRD, PTPRE, PTPRN, PTPRU, PVR, PWWP2A, PXN, QSOX1, RAB11A, RAB1B, RAB25, RAB34, RAB37, RAB38, RAB7B, RADX, RAE1, RAI14, RALBP1, RAMAC, RANBP9, RAP1B, RAP1GDS1, RBBP8NL, RBM34, RBM42, RBMS1, RBP1, RBP2, RBSN, RCC2, REEP3, REEP4, REL, RGS12, RGS2, RHBDF2, RHBDL2, RHEBL1, RHOC, RHOD, RHOG, RHOV, RIC1, RIN1, RIPK4, RIPOR3, RNASEK, RND1, RNF19A, ROGDI, RTN4RL1, RUNX2, RUVBL1, RXRA, RYK, S100A11, S100A14, S100A5, S100A6, S100P, S1PR1, S1PR5, SACK1A, SACK1C, SACK1G, SAMD9L, SAR1A, SATB2, SBDS, SCAMP5, SELENOW, SEMA4A, SEMA4B, SEMA5A, SEMA6D, SEMA7A, SEPTIN11, SEPTIN5, SEPTIN6, SEPTIN7, SEPTIN8, SERF2, SERPINB10, SERPINB2, SERPINB7, SERPINE2, SERTAD1, SERTAD3, SGK2, SGPL1, SH2B1, SH2D5, SH3BP1, SH3BP5, SH3GL3, SHB, SHF, SIPA1, SIRAL2, SIX4, SLA, SLAMF9, SLC11A1, SLC14A1, SLC1A3, SLC20A1, SLC25A22, SLC27A4, SLC29A1, SLC2A10, SLC2A6, SLC35E4, SLC35F3, SLC35F6, SLC35G1, SLC38A5, SLC5A5, SLC61A1, SLC9B2, SMARCD2, SNX21, SNX31, SNX33, SOCS2, SORCS1, SOX13, SP100, SP6, SPAAR, SPAG1, SPATS2, SPON1, SPRED2, SPRYD3, SPSB1, SPTBN2, SPTSSB, SRA1, SRC, SRGN, SRP14, SRPX, SSH3, ST8SIA1, ST8SIA6, STAC, STBD1, STC2, STK39, STPG1, STXBP5, STYK1, SUMF2, SV2C, SYCP2, SYT1, SYT8, SYTL1, TACC1, TAFA5, TANC1, TAOK2, TAP1, TAX1BP3, TBC1D10A, TBC1D10B, TBC1D2, TBX2, TBX3, TCF7, TEAD3, TESC, TEX30, TFCP2L1, TGFB1, TGFBR1, TGM2, TIAM1, TIAM2, TIE1, TIGAR, TINAGL1, TIPIN, TIRAP, TJP2, TLE5, TMBIM1, TMC7, TMEM109, TMEM11, TMEM132E, TMEM150C, TMEM167A, TMEM169, TMEM38A, TMEM51, TMEM63B, TMEM64, TMEM79, TMPRSS2, TMT1B, TNF, TNFAIP3, TNFRSF13C, TNFRSF21, TNFSF11, TNIP1, TNK1, TNK2, TNNI2, TOM1L2, TOMM20, TOR3A, TOR4A, TP53INP2, TP53RK, TPCN2, TPD52L1, TPM3, TRADD, TRAF5, TRAPPC14, TRIM16, TRIOBP, TRPS1, TSPAN32, TSPAN7, TSPAN9, TSPO, TTC9, TTPAL, TUT7, TXN, TXNRD1, TYSND1, UBC, UBE2A, UBE2E2, UBE2G2, UBE2Q2, UBLCP1, UFD1, UNC119B, UNC5B, UPK1A, UPK2, UPK3A, VAMP8, VASH2, VASP, VCF1, VCP, VDR, VGLL1, VGLL3, VPS29, VPS37B, VSIG2, VWF, WBP4, WIPI2, WNT10A, WNT5A, WNT7B, WRAP53, WSB2, XG, XYLT1, YKT6, YRDC, YWHAB, YWHAQ, ZFAND5, ZFPM2, ZMIZ1, ZNF219, ZNF385A, ZNF462, ZNF598, ZSWIM4
